Gene lists read by software from the paper's tables and supplementary files (Rummagene). Names were converted to human gene symbols, whatever the organism studied; row order is not kept.

Genes (605): ABCB5 ABO ACCS ACKR3 ACSM3 ACTA1 ACTB ACTG1 ADAM33 ADAMTS10 ADAMTS16 ADAMTS2 ADAMTS4 ADAMTS6 ADCY7 ADGRA2 ADGRG1 AEBP1 AGTR1 ALDH18A1 AMOT AMOTL1 ANGPTL4 ANO4 APBB2 APLNR APOC1 APOE ARAP3 ARHGAP18 ARHGAP20 ARHGAP28 ARHGDIB ARHGEF40 ARID5A ARSI ASS1 ATP13A3 ATP1B4 ATP6AP2 B4GALNT3 BACE2 BASP1 BCAN BCAT1 BCL2A1 BDKRB1 BDKRB2 BIN1 BNC1 BNC2 BTBD19 BTN3A3 C1QTNF6 C1QTNF7 C1R C1RL C1S C3 CACNG4 CAPG CAPN6 CARD11 CASP4 CASQ1 CASQ2 CCL20 CCN4 CD248 CD4 CD40 CD74 CD82 CD96 CDC42EP1 CDC42EP5 CDCP1 CDH3 CDKN1C CDKN2B CEBPD CERCAM CFI CHCHD2 CHODL CHRM2 CHST15 CILP CILP2 CLEC1B CLEC3A CLIC3 CLMP CLSTN2 CMKLR1 CMYA5 CNN2 CNTN4 CNTN6 COL11A1 COL13A1 COL14A1 COL15A1 COL16A1 COL1A1 COL1A2 COL22A1 COL3A1 COL5A1 COL6A1 COL6A2 COL6A6 COL8A2 COL9A1 COL9A3 COLEC11 COLEC12 COLGALT1 COLQ COTL1 CP CPAMD8 CPED1 CPNE7 CPNE8 CPXM1 CRACD CREB3L1 CRHBP CRISPLD1 CRISPLD2 CRLF1 CSF3R CSGALNACT1 CTNNA3 CTSH CTSV CXCL14 CXCL5 CYBA CYBRD1 CYP2J2 DAAM2 DCDC1 DCN DDR2 DENND2A DHRS3 DIO3 DKK2 DLK1 DNAJB5 DOCK6 DPEP1 DPP10 DPYSL3 DRC11 DSC3 DTX4 DZIP1 ECT2L EFNB2 EFS EGFL7 EHD2 ELF4 ELK3 ELOVL2 EMILIN1 EML4 ENPEP EPAS1 EPGN EPHA5 EPHA7 EPHB2 EPHB6 EPHX1 EPSTI1 ERRFI1 ETS1 EXT2 F2R FAH FAM20A FAM89A FAP FAT4 FBLN1 FBLN5 FCGRT FFAR2 FJX1 FKBP10 FKBP7 FLRT3 FLT1 FMNL3 FMO1 FMOD FRMD6 FUT8 FXYD5 FZD7 GABRB3 GALNT10 GAS1 GAS7 GBP1 GCNT4 GIMAP8 GJA5 GJB2 GLB1 GLMP GLT8D2 GMFG GPC3 GPC4 GPC6 GPNMB GPR143 GPR153 GPRC5A GPSM3 GPX7 GRAMD1B GREM2 GRIN2D GSTM1 HAS1 HBEGF HEY1 HEYL HHIPL1 HIC1 HLA-DPA1 HLA-DQB1 HLA-DRB1 HLA-E HMCN2 HMGA2 HNMT HOMER1 HOXB4 HPCAL4 HS6ST1 HS6ST2 HSD11B2 HSD17B14 HSPA12A HSPA12B HTRA1 IGDCC4 IGF1 IGFBP2 IGFBP4 IGLON5 IL1R1 IL27RA IL2RB IL33 IL34 IL6 INHBB INKA1 INMT INSRR INSYN2B IQGAP1 IRAG1 IRAK3 IRX3 ISLR ITGA1 ITGA8 ITGB5 ITIH5 ITLN1 ITM2C JCAD JPH4 KANK4 KCND1 KCNE3 KCNE4 KCNE5 KCNK12 KCNK6 KCNMA1 KIAA1217 KIRREL1 KLF2 KRT80 KRT81 L1TD1 L3MBTL3 LAMA1 LAMC3 LASP1 LAYN LCNL1 LCP1 LEFTY2 LFNG LGALS1 LIMD2 LIMK1 LIMK2 LIPA LMCD1 LOX LOXL1 LOXL4 LPAR1 LRATD2 LRIG3 LRRC32 LRRC38 LRRC55 LRRC61 LRRN1 LRRN2 LRRN3 LSAMP LSP1 LTBP1 LTBP2 LTBR LTF LUM LY6E MAF MAGEL2 MAMDC2 MAN2A1 MAPK13 MARCKS MASP1 MBNL3 MCTP2 MDFI MDGA1 MEGF10 MEOX1 MEST MFAP2 MFAP4 MGMT MME MMP11 MMP14 MMP16 MMP2 MMP9 MORC4 MRC2 MS4A6A MX2 MXRA5 MXRA7 MXRA8 MYRF NBL1 NCCRP1 NEB NEBL NECAP2 NEK6 NEO1 NFKBIZ NHERF1 NLGN1 NLRP2 NPR1 NPY NR2F2 NRAP NRK NRP2 NRROS NSG1 NTM NTNG1 NTRK1 NUPR1 NXF3 NYNRIN OLFM2 OLFML1 OLFML3 P2RX4 P3H1 P3H3 P4HA3 PAEP PAM PAMR1 PAPLN PAPSS1 PAPSS2 PCDH10 PCDH18 PCDH19 PCDHA10 PCDHB5 PCDHB8 PCDHGA11 PCDHGB4 PCDHGB7 PDE7B PDGFRA PDGFRB PDLIM5 PENK PI15 PIEZO2 PIK3IP1 PITX2 PKHD1L1 PLA2G5 PLAT PLAUR PLCB3 PLD3 PLEKHG4 PLPP2 PLS3 PLTP PLXDC1 PLXDC2 PLXND1 PML PODNL1 POTEF POU2F2 PRAG1 PRKAA2 PROS1 PTGDR2 PTGDS PTGES PTGIS PTK7 PTPRG PTPRT PXDN QNG1 QSOX1 RAB36 RAB3IL1 RAB7B RAC2 RAMP2 RARRES2 RASSF2 RBM47 RCN1 RCN3 RFLNA RGPD2 RGS2 RHBDF2 RHOU RIMBP2 RIPOR3 RNASE1 RNF128 RNF135 RORB RPP25 RRBP1 RSPO3 RTL1 RUNX1 S100A11 SAA1 SAA2 SBSPON SCG2 SCG5 SEC24D SEC61B SEL1L3 SEMA3F SEMA7A SERP1 SERPINE2 SERPING1 SERPINH1 SEZ6L2 SFRP2 SGK1 SH2D2A SH3PXD2B SHC1 SHISA2 SLC12A8 SLC15A4 SLC16A2 SLC1A5 SLC22A3 SLC28A3 SLC2A10 SLC30A7 SLC43A2 SLC43A3 SLC45A3 SLC49A3 SLC5A12 SLC7A10 SLC7A7 SLC7A8 SLFN11 SLITRK2 SLITRK4 SMOC2 SNAI2 SNCAIP SNX30 SORBS1 SORBS2 SORL1 SP100 SPARC SPARCL1 SPINT1 SPINT2 SPON1 SPON2 SPP1 SPRY1 SPSB1 SRPX2 SSC5D ST3GAL5 ST6GALNAC5 STAT2 STEAP4 STK31 SULF1 SULF2 SUMF2 SUSD3 SYNPO2L SYT12 SYT4 TACSTD2 TAFA3 TAGLN2 TBX18 TCAP TCIRG1 TCTN3 TDO2 TENM1 TENM3 TENM4 TG TGFBI THBS3 THNSL2 THY1 TIMP1 TLR7 TMBIM1 TMED3 TMEM108 TMEM119 TMEM71 TMEM88 TMT1A TNFAIP2 TNFAIP3 TNFRSF1B TNNI3 TNXB TOR4A TPM4 TPST1 TRANK1 TRIL TRIM38 TSC22D3 TSPAN6 TWIST1 TYMP TYRP1 UNC5C VASN VCAN VNN1 VSIR VWC2 WBP1L WDR62 WFIKKN2 WNT2 WNT2B WNT5A WT1 XIRP2 ZFP42 ZNF469 ZNF503
Column: mmc2.xlsx-3_Epi_NoEpi_DEG-gene_name

Paper: PMC13218258
